Paper: PMC12002222
Gene lists read by software from the paper's tables and supplementary files (Rummagene). Names were converted to human gene symbols, whatever the organism studied; row order is not kept.

Column: BLOOD_BLD-2023-022197R1-mmc1.pdf-15-Unnamed_1
Genes (25): CCL4 CCL5 CCR7 CD79A CENPF CTLA4 FOXP3 GNLY GZMH HAVCR2 IL2RA LAG3 LDHB MAL MKI67 MS4A1 NKG7 NOSIP PCNA PDCD1 PRF1 TCF7 TIGIT TUBA1B TUBB
